Paper: PMC12900702
Gene lists read by software from the paper's tables and supplementary files (Rummagene). Names were converted to human gene symbols, whatever the organism studied; row order is not kept.

Column: 1672-9145-2026-58-2-216.nxml--EV_protein
Genes (9): CD274, CD63, CD81, CD9, EGFR, FOLH1, GPC1, GPC3, HSPA1A
